Paper: PMC10552551
Gene lists read by software from the paper's tables and supplementary files (Rummagene). Names were converted to human gene symbols, whatever the organism studied; row order is not kept.

Column: fncel-17-1254412.nxml--Protein
Caption: HDF or day 21 hiDFP. Taqman assays used in this study are indicated in **Table 3**  List of TaqMan assays used for gene expression analysis by RT-qPCR18SASCL1BRN2CTIP2CAV1.2CUX1SAP97PSD95DLX2FOXG1FMRPGAD1HCN2MAP2TAUNESTINNGN2TBR1TBR2TUJ1SNAP25SYNAPSIN IvGLUT1
Genes (17): SNAP25, GAD1, TBR1, DLG1, DLX2, DLG4, ASCL1, FMR1, FOXG1, EOMES, POU3F2, MAPT, MAP2, CUX1, BCL11B, HCN2, NEUROG2
